Source: Rummagene, which extracts columns of genes from supplementary tables. Genes are given as human symbols even where the study used another organism, and not in the table's order.

Genes (11): GTF3A MTUS1 PCMT1 PEX11A RABGGTB RPGRIP1 RPL32 RPL41 SDHD THAP12 TTC22
Column: JGH3-4-1079-s009.docx-0-TAX1BP1
Caption: anti‐inflammatory pathways toward development of persistent inflammation and fibrosis of pancreas in ACP. Table **S5**  Table S5 miR‐Gene‐TF interactions obtained from our study  Click here for additional data file

Paper: PMC7731805
